Paper: PMC4970946
Source: Rummagene, which extracts columns of genes from supplementary tables. Genes are given as human symbols even where the study used another organism, and not in the table's order.

Column: v1.xml-Table_1-Gene
Genes (8): ATM, BRCA1, PMS2, PTEN, RET, TP53, TSC1, TSC2

Column: v1.xml-Table_2-Gene
Genes (14): ALK, BRAF, CDKN2A, GNA11, GNAQ, IDH1, MYCN, PIK3CA, PTEN, RET, SMARCB1, STAG2, TSC1, TSC2
